Source: Rummagene, which extracts columns of genes from supplementary tables. Genes are given as human symbols even where the study used another organism, and not in the table's order.

Genes (29): PHF21B TUSC3 DCAF12 EYS KCMF1 RSPH14 JAKMIP1 PCM1 PNLIPRP2 TEAD1 FNDC3A DYNLRB2 AKR1E2 RAB38 EPB41L4A COL6A6 ANKRD40CL NRCAM ANKRD46 CFD NIPAL2 LCE3D NKX2-6 ACSL3 LCE3A SCGB2A1 PTPN1 DOCK1 SCGB1D1
Column: pone.0023089.s003.xlsx-Sheet3-Unnamed_3
Caption: **Table S2**  Association of Non-MHC SNPs with psoriasis while controlling for multiple regression models of multiple MHC markers. (XLSX)  Click here for additional data file

Paper: PMC3220662
